Paper: PMC6390036
Source: Rummagene, which extracts columns of genes from supplementary tables. Genes are given as human symbols even where the study used another organism, and not in the table's order.

Column: mmr-19-03-1595.nxml--Formula_code
Caption: 10% (w/w) mannitol as lyoprotectant. The formulas of the isoperidone microspheres are presented in **Table I**  Formulas and characteristics of isoperidone microspheres (mean ± standard error or the mean, n=3)F1F2F3F4F5F6F7F8F9F10F11F12
Genes (10): F5, F12, F7, F8, F3, F10, F11, F9, F2, ATP5PF
